Source: Rummagene, which extracts columns of genes from supplementary tables. Genes are given as human symbols even where the study used another organism, and not in the table's order.

Genes (43): CISD2, BBS1, KLF11, HNF4A, LRBA, GLIS3, AIRE, WFS1, STAT1, INSR, STAT5B, STAT3, OPA3, OPA1, GLUD1, AQP2, INS, SLC5A2, ALMS1, DIAPH1, APPL1, ABCC8, SOX9, SOX17, IL2RA, RFX6, HNF1B, GJB2, AVPR2, PAX6, GATA4, BLK, GATA6, POU3F4, HNF1A, PAX4, SEL1L, HADH, GCK, MAGEL2, SH2B1, KCNJ11, NEUROD1
Column: Table_1.docx-0-Gene_symbol

Paper: PMC12141343
